Gene lists read by software from the paper's tables and supplementary files (Rummagene). Names were converted to human gene symbols, whatever the organism studied; row order is not kept.

Genes (6): FBL FLT3LG MBL2 NR3C2 THPO TSPO
Column: pone.0288181.s003.xlsx-U_B_n_230-Code_for_counting; pone.0288181.s003.xlsx-Equation_grp-Code_for_counting

Genes (5): FLT3LG MBL2 NR3C2 THPO TSPO
Column: pone.0288181.s003.xlsx-Validation_grp-Code_for_counting

Paper: PMC10846708
